Paper: PMC9151384
Source: Rummagene, which extracts columns of genes from supplementary tables. Genes are given as human symbols even where the study used another organism, and not in the table's order.

Column: 41397_2022_270_MOESM2_ESM.xlsx-variant_list-Gene
Caption: in The Clinical Pharmacogenetics Implementation Consortium (CPIC) guidelines were followed for variants in the CYP**2**  Supplementary Table 2
Genes (8): CYP2C19, CYP2C9, CYP2D6, DPYD, NUDT15, SLCO1B1, TPMT, UGT1A1
